Paper: PMC11458781
Source: Rummagene, which extracts columns of genes from supplementary tables. Genes are given as human symbols even where the study used another organism, and not in the table's order.

Column: 417_2024_Article_6546.nxml-Table_1-Gene; 417_2024_Article_6546.nxml-Table_2-Gene
Genes (10): BCOR, CRYBA1, CRYBB1, CRYBB2, CRYGD, CYP27A1, GJA3, GJA8, MIP, PAX6

Column: 417_2024_6546_MOESM1_ESM.docx-0-ABCA3
Genes (30): ABCB6, ABHD12, ADAMTS18, ADAMTSL4, AGK, ALDH18A1, BCOR, BEST1, BFSP1, BFSP2, CHMP4B, CLN3, COL11A1, COL18A1, COL2A1, COL4A1, COL4A2, CRYAA, CRYAB, CRYBA1, CRYBA4, CRYBB1, CRYBB2, CRYBB3, CRYGB, CRYGC, CRYGD, CRYGS, CTDP1, CYP27A1

Column: 417_2024_6546_MOESM1_ESM.docx-0-CYP51A1
Genes (29): EPG5, EPHA2, ERCC2, ERCC5, ERCC6, ERCC8, EYA1, FOXC1, FOXE3, FTL, FYCO1, FZD4, GALK1, GALT, GCNT2, GFER, GJA1, GJA3, GJA8, HMX1, HSF4, HYCC1, JAM3, LEMD2, LIM2, LONP1, LSS, MAF, MIP

Column: 417_2024_6546_MOESM1_ESM.docx-0-MYH9
Genes (30): NDP, NF2, NHS, OCRL, OPA3, P3H2, PAX6, PEX10, PEX11B, PEX16, PEX2, PEX7, PITX2, PITX3, PXDN, RAB18, RAB3GAP1, RAB3GAP2, RDH11, RECQL4, RGS6, RNLS, RRAGA, SC5D, SIL1, SIPA1L3, SIX6, SLC16A12, SLC33A1, TBC1D20

Column: 417_2024_6546_MOESM1_ESM.docx-0-TDRD7
Genes (9): TFAP2A, TMEM70, UNC45B, VIM, VSX2, WDR87, WFS1, WRN, XYLT2
